Paper: PMC10281878
Source: Rummagene, which extracts columns of genes from supplementary tables. Genes are given as human symbols even where the study used another organism, and not in the table's order.

Column: 522TableS1-S2-230506.pdf-1-Gene
Genes (5): ATM BRCA1 ATR EXO1 FBXO32
